Paper: PMC11991592
Source: Rummagene, which extracts columns of genes from supplementary tables. Genes are given as human symbols even where the study used another organism, and not in the table's order.

Column: sensors-25-02315.nxml-Table_25-No
Genes (5): RPS16, RPS13, RPS15, RPS18, RPS17
